Gene lists read by software from the paper's tables and supplementary files (Rummagene). Names were converted to human gene symbols, whatever the organism studied; row order is not kept.

Genes (6): BCAM CA1 CA3 LYZL1 CA2 LYZL6
Column: srep37818.nxml--Unnamed_0; srep37818.nxml--To
Caption: least one order of magnitude below 0.114 (this figure separates real migration from noise; **Table 5**)  Mean recent migration rates (m) among the studied populations, estimated from seven microsatellite loci using the BayesAss programLYLULYC1LYC2AMAWA1WA2CA1CA2CA3AN

Paper: PMC5122891
